Paper: PMC7560947
Source: Rummagene, which extracts columns of genes from supplementary tables. Genes are given as human symbols even where the study used another organism, and not in the table's order.

Column: v1.xml-Table_2-Gene
Genes (14): APC AXIN2 CSNK2A2 DKK3 DVL3 FZD1 FZD4 FZD6 FZD8 LEF1 LRP5 NKD1 SFRP4 WNT4
